Gene lists read by software from the paper's tables and supplementary files (Rummagene). Names were converted to human gene symbols, whatever the organism studied; row order is not kept.

Genes (10): C4BPA, CCN2, CP, CRP, FCN1, FUCA2, HP, IHH, SAA1, SPP1
Column: v1.xml-TABLE_3-BT_vs_HC

Genes (11): ACAN, ACE, C4A, C4BPA, CFHR4, FCN1, FUCA1, HP, PLA2G7, SAA1, SAA2
Column: v1.xml-TABLE_3-AT_vs_BT

Genes (7): COL3A1, CP, FUCA2, LTF, SPP1, TGM3, VCAN
Column: v1.xml-TABLE_3-Unnamed_3

Genes (9): ACAN, COL3A1, CP, FUCA1, GP6, SBSN, SERPINA1, SLPI, SPP1
Column: v1.xml-TABLE_3-Unnamed_4

Paper: PMC13575626
